Gene lists read by software from the paper's tables and supplementary files (Rummagene). Names were converted to human gene symbols, whatever the organism studied; row order is not kept.

Genes (5): ACKR2, DIO2, DIO3, MAB21L3, UBA7
Column: 12936_2019_2687_MOESM1_ESM.txt--Days_contact
Caption: each experiment, a dataset was created to be used for survival analysis (Additional files **1**)  Additional file 1. Dataset of the first experiment using first instar larvae

Paper: PMC6390594
